Paper: PMC4594685
Source: Rummagene, which extracts columns of genes from supplementary tables. Genes are given as human symbols even where the study used another organism, and not in the table's order.

Column: jcmm0019-2441.nxml--Primer
Caption: system (Applied Biosystems, Darmstadt, Germany) as described previously 36 with the primers shown in **Table 1**  Mice primer sequences used in this studyPECAM-1ICAM-1TNF-αCXCL1CXCL8β-ActinGAPDH
Genes (5): PECAM1, CXCL1, ICAM1, GAPDH, CXCL8
